Source: Rummagene, which extracts columns of genes from supplementary tables. Genes are given as human symbols even where the study used another organism, and not in the table's order.

Genes (168): CD74, NCR3, CCL4L2, FKBP11, CDC42EP3, TXK, HMGN3, LGALS3, CTSA, PPP1R15A, SELL, CAST, CD52, CTSW, C1orf162, TAGAP, PRDM1, DUSP4, DPP4, PLAC8, MYADM, HOPX, TOB1, IFITM1, TSC22D3, HLA-DPA1, NR4A2, JUND, TTC38, IFITM2, ANXA1, CITED2, CD7, CYTIP, CLIC3, IVNS1ABP, FGFBP2, FOSL2, KLF6, PDE4D, MYBL1, PTGER2, GABARAPL1, PRF1, DUSP6, CEBPB, ID2, PIM1, CCL3L1, XCL1, IL7R, RIN3, CX3CR1, KLRC1, DUSP2, ZNF683, RHOB, FLNA, CISH, LGALS1, ADAM8, UBE2S, NAMPT, RASGEF1B, TIGIT, SRGN, KLF2, KLRD1, XBP1, FLT3LG, S1PR5, KLRB1, ENC1, CD63, CCL4, SYNE2, H1-4, TRAT1, FOS, CCL3, FNBP1, LYST, RGCC, SRSF7, SH2D1A, SPN, ARHGAP15, BIN2, PHACTR2, IL2RB, FCGR3A, TBX21, FOSB, IFNG, LAIR1, ZFP36L1, CD8B, CSRNP1, CD226, NR4A3, TNFAIP3, HLA-DPB1, JUN, KLRF1, ITGB1, CD27, GLIPR1, GZMK, DSTN, TYROBP, RORA, GLUL, CD247, SELPLG, AREG, PHLDA1, GPR65, KLRG1, HSH2D, TPT1, NR4A1, TPM4, CXCR4, OSTF1, CD55, TXNIP, DUSP1, CD69, BCL2A1, IL18RAP, GNLY, TIMP1, RUNX2, S100A4, RASGRP2, S100B, SPON2, HLA-DRB5, GZMB, HLA-DRB1, GNPTAB, EOMES, BHLHE40, RIPOR2, TNF, CRTAM, GIMAP7, EFHD2, CAPG, TNFSF9, XCL2, PFKFB3, FCRL3, HLA-DRA, HLA-DQB1, SYNGR1, PTGER4, SATB1, RGS1, TPST2, DTHD1, MGAT4A, ADGRG1, FXYD2, COTL1, YWHAQ, NKG7, CD300A
Column: 44161_2024_532_MOESM8_ESM.xlsx-Sheet1-Unnamed_4

Genes (412): PNISR, USP34, ATG4B, RASA2, IMP3, PPP1R15A, SELENOK, PPP1R2, TIPARP, STK17B, RPL4, C9orf78, SEC11C, ZNF683, SLC2A3, RBM22, BCCIP, KAT8, SARAF, XCL2, DUSP5, JUN, CCL3L1, PPP3CA, PLAAT3, BAZ1A, AAK1, NDUFA1, DTHD1, MAP3K8, NUDCD3, RGS1, SNX6, SYTL3, RHOH, HNRNPLL, SELENOM, YBX3, ME2, SNRPA, ARFGAP3, COMT, RPL39L, MLLT3, SBDS, ARHGAP9, VPS37B, ST8SIA4, BCL2A1, RSL1D1, UPP1, PTPN22, PPP2CA, ITFG2, CYP4V2, EIF1, ZNF331, RPS13, ST6GAL1, PHLDA1, CDKN2D, ANXA11, UCP2, SF3B5, FOS, C11orf58, UBB, WDR43, DUSP4, DDX3Y, RPLP0, MRPS21, TCF7, DUSP1, UBC, TRABD, FOSL2, AKIRIN1, IER5, CITED2, ZFP36, ZNF706, NDUFB1, SH3BP5, EIF4A3, RPS8, GPS2, SNRPF, MAX, R3HDM2, BTG2, SAMD9L, CCL4, H2AC6, ATP8A1, GCHFR, HSPA1A, ARRDC1, TATDN1, LUC7L3, MAPRE2, SDHA, DBF4, CDK9, PHB2, EML4, ENC1, ARHGAP30, LMNA, ORMDL1, EVI2A, IFNGR1, SNX2, NR1H2, RNF220, MMP24OS, PITPNC1, SOCS3, NAMPT, SEPTIN7, WDR74, CD52, NLRP1, TSSC4, SLC38A2, SELENOF, PPCS, DNAJB11, TZMP1, PBRM1, DDIT4, PSMA4, HSPD1, TRAF3IP3, HLA-DPA1, SELPLG, ARHGAP4, PIM3, ST13, SLC7A5, PMAIP1, KIF2A, COMMD6, PNKD, TUBB4B, MRPS18B, SACM1L, EEF2, ANXA2R, GOLGA4, CLEC2B, GNG2, CXCR3, RNF125, UBL5, S1PR4, ARPC1B, CD83, CASK, NR4A3, IL27RA, GADD45B, ANKRD11, CIB1, FNBP1, ID2, FASLG, NR4A1, MRPL28, ARHGDIA, HLA-DRB1, ELF1, HLA-DQA1, FOSB, KRT10, RPL34, MRPL51, DNAAF2, LYPLA2, REL, BZW1, OS9, ZEB2, KCNAB2, SYNE2, PIK3CG, NDFIP1, PDCD10, PSMD14, BCL7C, FLT3LG, DDX18, SERTAD1, RPN2, CBLB, CCDC25, ZRANB2, LIX1L, NFKBIA, KLF2, IER5L, PLEK, MRPL4, DOCK10, RPS4Y1, MICOS13, CD82, MACF1, RPS9, DUSP2, SAMSN1, STING1, TOB1, RPL32, OCIAD2, RPS14, MT2A, EIF3E, MRPL10, FLOT2, IVNS1ABP, EIF5, RPL19, IRF1, CCL3, CSRNP1, SDCBP, NDRG1, RILPL2, COPB1, CUL3, STMN1, DENR, ANP32B, H1-3, SNW1, ATP6V1E1, METRNL, CSKMT, LYAR, WARS2, TNFAIP3, SMDT1, HSPA5, FCRL3, CCNDBP1, RORA, HLA-DQB1, CDK17, LDHB, LENG8, EOMES, GPR183, RPS12, RGS2, ARL4C, CD69, BRD4, PPP1R14B, ANXA1, IL7R, CCL4L2, GPBP1L1, SPN, XCL1, LMBRD1, PNP, PLEKHF1, ICE1, TSC22D3, AREG, PDE3B, ISCA1, CCDC91, TSPYL2, ITGB1, CLK1, ACTG1, OAT, ARL4A, DUSP6, SURF4, ZFP36L1, SRGN, ATP5F1A, PPP1CB, GTF2B, BLVRA, TENT5C, DNAJB9, COX17, SLA, EIF2S3, TRIP11, TXNIP, CCR7, PSMB9, SPAG9, DDX24, IFNG, GNG5, RPL5, YPEL5, MYADM, FRG1, UBE2S, GIMAP4, EIF3H, THEMIS, PTPN6, CDC25B, DNAJA1, C12orf75, NFKBIZ, MCL1, MYO1G, CNN2, H1-2, CRTAM, KLRB1, ABHD17A, RNASET2, UFC1, KLRG1, ZFAND5, TNFSF9, TGS1, RESF1, CXCR4, RPL29, NEU1, TMEM106B, CREM, GIMAP7, HNRNPA0, H1-4, H3-3B, GADD45A, NAE1, AAMP, MCUB, PFDN2, PTGER4, PTEN, H3C1, PHPT1, LTB, PRKDC, SIT1, RGCC, PRMT2, MAP3K5, PAG1, TUBB, SRSF7, SRP19, ACAA1, NFKBIB, NAP1L4, BLOC1S4, RNF19A, RASGEF1B, TESPA1, CCNH, MRPS12, COX20, HLA-DRA, NR4A2, JUND, CD44, ZNHIT1, REX1BD, BHLHE40, GPX4, PIAS1, RPS18, ICOS, RPS23, ADGRE5, SELL, RACK1, FABP5, ACAA2, PIK3IP1, ERBIN, RPS3A, CCM2, ODC1, RPL6, CPT1A, EZR, RPS5, DDX3X, S100A11, POP5, RCSD1, GBP1, SRSF2, SRP9, SUPT16H, AKIRIN2, NUDT22, C16orf54, B3GNT2, TAGAP, TMED4, GLIPR1, KLF6, RPL18, TNF, CD8B, CTSW
Column: 44161_2024_532_MOESM9_ESM.xlsx-Sheet1-Supplementary_Table_8_DEG_between_CD8_TRM_clusters_2_vs_8

Genes (488): SLC24A1, PPP1R2B, ADD2, CDC45, BMPR1A, VPS37B, NUBP1, USP25, SBNO1, TRMO, OR10G2, ACTN4, MRPL12, OR2G6, ZNF850, DUOXA1, ARL14EPL, ISY1, DICER1, MTFP1, FAT4, PTP4A3, C1orf116, SLC35B3, HFE, FILIP1L, PLEKHA7, EPHB6, CCDC196, RSPH6A, SLC4A1, PSMC3, RNF185, APOBEC3G, INHBA, KRT26, UBXN8, TFPI2, FTSJ1, ZNF354B, LILRA4, C16orf78, RBBP8, CITED2, SIGLEC11, LPIN1, USP29, CNIH2, SLC49A4, PPFIBP2, DOCK5, NDST1, CAPG, ADAM8, TAF1L, TFAP2E, HMGN1, RAET1G, ITIH5, ATP5F1E, TLR2, SYPL1, BTN3A2, WWC3, UPP2, CKS1B, MB21D2, TCF21, OR4K17, RBMS2, GPR68, CPNE3, SSR2, MYCT1, NAALAD2, PPP1R3C, ABCB7, SLC39A10, IL1RAPL1, SLC22A8, RPP40, RBMX, EPS15L1, STK17A, CHRNA6, PTCHD1, METTL6, NHSL3, FNIP1, SLC27A3, SPEN, CXCL12, RETREG3, GNPNAT1, CBR1, OR10D3, DPYSL5, SLC19A3, PF4, KLHL2, PLK4, TMTC1, PTCD2, TAS2R50, PRDM9, GLIS2, MSANTD4, PIGQ, FDX2, COQ4, CCR7, OLFM4, WDR36, MGA, CFAP61, CSNK2A2, STYK1, CFTR, MSRB1, ADORA2B, ZNF691, LRCOL1, ZNF174, AVEN, GOLGA5, CHCHD6, GSTA1, IRF3, HACD4, CASP1, CXorf49, CEACAM5, ZW10, PNPT1, PTRHD1, PFKFB1, DYNC1LI1, C15orf40, OR10W1, EEF1AKMT3, HIVEP2, DUSP16, DCBLD1, P2RY6, TNK1, TMOD4, KIF16B, SAXO2, FYN, WAS, TM7SF2, CEP120, LPAR6, SOST, OR9G4, SHANK1, VPS13B, STOML1, PIPOX, BCL2L11, CD3D, GGT6, SOX14, GP2, MAPK3, STK10, RTBDN, TSG101, CYP2F1, CHST15, DSG3, PSTPIP1, TEX53, TGFA, PRKRIP1, PARP16, COLEC12, CAPN10, UTP6, BASP1, CLMP, COL6A6, AP5M1, AKAP8L, TSPEAR, GSPT2, SAMD9, PRRC1, DBNDD2, GPR176, ZNF707, ANKRD34A, UGT2B7, NBPF19, FAM151B, VPS9D1, AFG3L2, IRF2, CSAG3, TP53I11, CFAP126, LRRC31, CCDC102A, ADGRV1, PPP1R3D, ADPRM, ZNF784, ZNF212, SPCS3, DUSP5, DPCD, PRSS22, UTRN, USP26, CALM2, KLRF2, SHPRH, OOEP, FLYWCH2, SSBP2, SHLD3, HOATZ, BAHCC1, BTBD10, E4F1, PPP1R9A, FAM111B, CASZ1, ATP10B, BTNL9, BSPRY, ATP1A4, TAS2R20, FLNB, EZHIP, CENPP, MRPS18B, STIMATE, EVL, PPP2R2D, BCAR1, MRPL28, GPR18, MACF1, ZNF799, SMAD2, SETBP1, STK11IP, CTSS, MZF1, FAM149A, NRAS, REEP2, KIF21A, POTEG, SNAP23, ENTR1, GCG, DUSP9, PGR, ABCA10, ATP13A3, IFNAR2, ARL14, SMIM21, RIPK4, CASKIN1, ANKRD9, DAGLB, SLC61A1, KRTAP12-4, NACC1, ZMIZ1, SLC46A2, RRAD, CCN2, MLLT1, SETD9, PIM1, PHF3, DND1, RIMKLA, COG4, TEAD3, RABGEF1, PRR19, OR10P1, NCR3LG1, ALG10B, HOXA4, DAPK3, SLC26A7, CHN2, SEC24A, UNC45B, RPRD2, CCIN, LDHD, ASTN2, XYLT2, FANK1, HNF4A, GALE, KBTBD6, HMBS, RNASEH2A, ITPKC, SLCO1B1, STXBP3, CBS, ADRA2C, GPR108, ESYT2, GON7, ABCD3, DCAF12L1, UQCC1, ABCC11, SMARCB1, FAM222B, SPNS2, OR5M8, IRAK4, FAM76A, ATF5, TGDS, XTBD1, TMEM247, C9orf40, RALGAPB, TNS3, HEPN1, MARCHF5, NSUN3, FCF1, SLC38A1, ERO1A, MTF2, HCN2, NPHS1, ATP2C1, TRIP4, CGREF1, CFAP77, AIF1L, LDHA, RCN3, NAA38, SPEG, CEP55, ADAM18, GGA3, FHOD1, OTX1, GOLGA8A, TMEM42, STARD6, GRM6, RUSF1, THBD, CDK14, DYNLRB2, ORC3, FES, KASH5, HOMEZ, RNF130, GPANK1, SCO1, CTRB1, SETD7, CRYGC, SH3BGRL3, OR5AU1, CYB5R3, CEMIP, SCIN, FOXP2, CLN3, NUDT2, CCR5, CYP39A1, ZNF823, ARHGAP11B, C3orf62, SCNN1B, CSF2RB, FGF4, NPR2, SLURP2, ARHGAP45, TRIM6, TOGARAM1, FBLL1, ANKRD7, UNC119, ARMC1, GPR75, TRIM42, KLC2, CRABP2, ZCCHC7, DCLK1, TMEM233, TCP11L2, GPR171, TCP1, SLC60A1, RASGEF1B, PTPRR, C10orf95, CKAP2, CRELD2, YTHDF1, TENT5B, EBP, POU4F1, PDE11A, PLCD3, BMP2, PPAT, CPVL, MARCKSL1, PPM1M, FADS1, RGS4, ZNF713, PLOD1, DGKD, A3GALT2, CCL5, AQP3, RAP1B, CYLD, ASB15, TOM1L1, TDRD9, INTS6L, CCDC88C, SERTM1, PSEN1, MRPL57, RWDD4, BRD7, PKLR, PGD, FASTKD1, HS1BP3, HIPK4, GLDN, CD6, DNAAF4, NDE1, TOMM40L, ERG, MTRF1L, SNX30, TNFRSF19, ITIH6, ZDHHC20, CARD18, IQGAP3, CLDN24, CCNA1, FMOD, SLC6A15, TMEM9B, CDK17, C4orf50, RAB9A, C9, ANKRD13C, TMEM184A, PLA2G4D, AEBP2, MOGS, SIRPB2, TAS2R40, TMEM71, TNP1, COLGALT2, ARR3, ABCA7, SORD, H2AJ, BTN3A3, CCDC60, CARMIL1
Column: 44161_2024_532_MOESM14_ESM.xlsx-Sheet1-Supplementary_Table_13_DEG_in_the_AA_borderzone_in_AF_vs_SR_patients

Genes (189): IL34, ICAM1, TFAP2B, RGS7BP, COL1A2, OLFML3, IGSF10, CPQ, SYT10, GLIPR2, GPBAR1, KCNQ2, MARCHF1, MOG, SERPING1, ACTN3, TMEM26, ADAM33, VCAM1, PARP14, ADAMTSL3, ARSI, IFIT2, MTNR1A, SHOX2, SLC34A2, DTX3L, CMKLR1, EMILIN1, LRP2, CLDN7, HSPB2, MYRF, PI3, STMN2, TSHZ3, DCLK1, DDR2, RPRM, NPR1, SCN2A, CASP4, CHRDL2, JPH4, HOXA4, CCN4, ADRA2B, CYP26B1, FOXC1, APOL6, SLITRK2, THBS2, TMEM87B, ZNF814, TAC1, PLXDC1, FMOD, PDE7B, ZNF469, GALNT9, C3, KCNQ4, RASSF10, SNCAIP, FIBCD1, NKX2-3, PTGS1, CDH17, LGR5, NRXN3, CSF1R, IFITM3, TG, BTN3A3, HAND1, GATM, SMOC2, EPHA4, NXPH2, PSMB8, ZBTB16, MYL2, IRX1, IGSF11, DENND1C, IL1R1, HSPE1-MOB4, CNRIP1, COL6A3, PIEZO2, ERBB3, CSGALNACT1, DOK5, VIPR2, ACTG2, TNFRSF9, KCNN3, RAB27B, SPRR2F, CALN1, BCL2, RTN4RL1, ANO4, PPP1R1C, PAPLN, CD14, SLC15A3, COL16A1, SLC27A6, TIPE3, SLC6A4, TBX18, ADAMTS3, CCL2, DHRS9, SCNN1G, REN, SCT, HAS1, ARAP3, ELOVL2, TBX3, TMEM191C, MB, TNC, HES2, RORB, TRAF5, NRK, ANXA8, MYADML2, NPY, GNG2, OLR1, LRATD1, C7, SCN7A, BCL2A1, NKD2, GBP1, BMPER, ETS1, RAB7B, NFIA, ADAMTS19, CALB2, ABCB1, LRRC55, GAREM2, RIGI, HOXC4, TEK, ITGA8, TENM1, C1R, ECRG4, TMC4, NKX2-6, HOXB1, YBX2, ARHGEF26, PRG4, MYLK, TLL1, CADM3, CD200, RDH10, FHL2, FBN2, GRIA4, SLC7A7, NFIX, S100A14, COL3A1, NRG3, HEYL, LRRC32, GGT5, HIC1, CLDN3, MEDAG, SPON2, INSYN2A, TMEM215, ABCA8, OSMR, TAFA4, REG3G, KCNMB2
Column: 44161_2024_532_MOESM15_ESM.xlsx-Sheet1-Supplementary_Table_14_DEG_of_iPSC-CM_cultured_with_TEM_vs_CD4_TRM

Genes (12): RIGI, COL6A1, COL1A1, GAPDH, KCNN3, MMP1, SCN2A, NPPA, TBX18, COL3A1, DDR2, KCNQ2
Column: 44161_2024_532_MOESM16_ESM.pdf-0-Primer

Paper: PMC11399095 (part 2 of 2)
